Paper: PMC7140858
Gene lists read by software from the paper's tables and supplementary files (Rummagene). Names were converted to human gene symbols, whatever the organism studied; row order is not kept.

Column: genes-11-00286.nxml--Dataset
Genes (6): C2, C3, C4A, C5, C6, C7
